Paper: PMC6221292
Source: Rummagene, which extracts columns of genes from supplementary tables. Genes are given as human symbols even where the study used another organism, and not in the table's order.

Column: pone.0205996.s001.xlsx-Sheet1-Time
Caption: 30 AT samples were analyzed. A total of 1,913 proteins were identified in AT (**S1 Table**)  Raw data of proteomic analysis.AT samples from high-weight loss (HWL, n = 5) or low-weight loss (LWL, n = 5) cows, based on the percentage of BW loss between week 1 and 5 postpartum, were analyzed by proteomic analysis at 14 d prepartum, 4 and 30 d PP.(XLSX)  Click here for additional data file
Genes (1774): A1BG A2M AACS AAMDC AARS1 AARSD1 AASS ABAT ABCA9 ABCB8 ABCD3 ABHD14A ABHD14B ABHD6 ABI1 ABI3BP ABLIM1 ABLIM3 ACAA1 ACAA2 ACACA ACAD10 ACAD8 ACADL ACADM ACADS ACADSB ACADVL ACAT1 ACAT2 ACBD7 ACLY ACO1 ACO2 ACOT9 ACOX2 ACP1 ACSF2 ACSL1 ACSL3 ACSL5 ACSM1 ACSS1 ACSS2 ACSS3 ACTA2 ACTB ACTC1 ACTN1 ACTN4 ACTR1A ACTR2 ACTR3 ADA ADAM10 ADD1 ADD2 ADD3 ADH5 ADIPOQ ADK ADRM1 ADSL AEBP1 AFDN AGO2 AGPAT2 AGT AHCY AHNAK AHSG AHSP AIDA AIFM1 AIFM2 AIMP1 AIP AK1 AK3 AK4 AKAP12 AKR1A1 AKR1B1 AKR7A2 AKT2 ALAD ALB ALDH16A1 ALDH1A1 ALDH1L1 ALDH1L2 ALDH2 ALDH3A2 ALDH4A1 ALDH6A1 ALDH7A1 ALDH9A1 ALDOA ALDOC AMBP AMY2B ANK1 ANKFY1 ANO10 ANP32A ANP32B ANP32E ANPEP ANTXR2 ANXA1 ANXA11 ANXA2 ANXA3 ANXA4 ANXA5 ANXA6 ANXA7 ANXA8 AOC3 AOX1 AP1G1 AP1M1 AP2A2 AP2B1 AP3B1 AP3M1 APCS APEH APEX1 API5 APMAP APOA1 APOA2 APOA4 APOB APOC3 APOD APOE APOH APOL1 APPL1 APRT AQP1 ARCN1 ARF3 ARF4 ARF6 ARHGAP1 ARHGDIA ARHGDIB ARHGEF6 ARL2 ARL3 ARL6IP5 ARL8B ARMC10 ARPC1B ARPC2 ARPC3 ARPC4 ARPC5 ARPC5L ARRB1 ASAH1 ASL ASPH ASPN ASRGL1 ATG3 ATIC ATL3 ATOX1 ATP1A1 ATP2A1 ATP2A2 ATP2B1 ATP2B4 ATP5F1A ATP5F1B ATP5F1C ATP5F1D ATP5ME ATP5MK ATP5PB ATP5PD ATP5PF ATP5PO ATP6V1B2 ATP6V1C1 ATP6V1D ATP6V1F AZGP1 B2M BAG3 BAG6 BASP1 BCAM BCAP31 BCAT2 BCHE BCKDHA BCL2L13 BDH1 BGN BIN1 BLVRA BLVRB BPHL BPNT1 BSG BTF3L4 C1QA C1QB C1QBP C1QC C1QTNF2 C1R C1S C2 C3 C4A C4BPA C5 C6 C7 C8A C8B C8G C9 CA2 CA4 CACNA2D1 CACYBP CADM4 CALD1 CALR CALU CAMK2D CAND1 CAP1 CAPG CAPN1 CAPN2 CAPN5 CAPNS1 CAPRIN1 CAPZA1 CAPZA2 CAPZB CARHSP1 CAST CAT CAV1 CAV2 CAVIN1 CAVIN2 CAVIN3 CBR3 CBX1 CBX3 CCT2 CCT3 CCT4 CCT5 CCT6A CCT7 CCT8 CD109 CD14 CD151 CD163 CD200 CD209 CD300LG CD34 CD36 CD44 CD46 CD47 CD58 CD59 CD5L CD74 CD81 CD9 CD99 CD99L2 CDC37 CDC42 CDC5L CDH13 CDIPT CDKN2C CDS2 CFB CFD CFH CFI CFL1 CFL2 CHCHD3 CHMP4B CHP1 CIAPIN1 CISD1 CKAP4 CKB CKMT2 CLDN5 CLEC3B CLIC1 CLIC2 CLIC4 CLINT1 CLPTM1L CLTB CLTC CLU CLYBL CMAS CMPK1 CNDP2 CNN1 CNN2 CNN3 CNOT12 CNP CNPY2 CNRIP1 COA6 COL12A1 COL14A1 COL15A1 COL18A1 COL1A1 COL1A2 COL28A1 COL2A1 COL3A1 COL4A1 COL4A2 COL5A1 COL6A1 COL6A2 COL6A3 COL6A6 COLGALT1 COMMD4 COMT COPA COPB1 COPB2 COPE COPG1 COPS2 COPS3 COPS4 COPS5 COPS7A COPS8 CORO1A CORO1B CORO1C COTL1 COX4I1 COX6B1 COX7C COXFA4 CP CPB2 CPNE1 CPNE3 CPOX CPT2 CPXM1 CRABP2 CREG1 CRIP1 CRIP2 CRK CRKL CRP CRYAB CRYL1 CRYM CRYZ CS CSE1L CSK CSNK2A1 CSPG4 CSRP1 CSRP2 CSTB CTNNA1 CTNNB1 CTNND1 CTPS2 CTSB CTSC CTSD CTSG CTSZ CTTN CUL3 CUTA CYB5A CYB5B CYB5R3 CYBRD1 CYC1 CYFIP1 CYGB CYP20A1 CYP4V2 CYRIB D2HGDH DAD1 DAG1 DARS1 DBI DBN1 DBNL DBT DCLK1 DCN DCTN1 DCTN2 DCTN4 DCXR DDAH1 DDAH2 DDB1 DDHD2 DDI2 DDOST DDT DDX1 DDX17 DDX19A DDX31 DDX39B DDX3X DDX6 DECR1 DECR2 DEK DERA DES DGAT1 DGAT2 DHRS1 DHRS11 DHRS4 DHRS7 DHX15 DHX9 DIABLO DIAPH1 DLD DLST DMBT1 DMTN DNAH14 DNAJA2 DNAJB11 DNAJB4 DNM1L DNPEP DOCK9 DPM1 DPP3 DPP7 DPT DPY30 DPYD DPYSL2 DPYSL3 DSG1 DSP DSTN DUOX2 DUSP3 DYNC1H1 DYNC1I2 DYNC1LI1 DYNC1LI2 DYNLL1 DYNLRB1 DYSF EBP ECH1 ECHDC1 ECHS1 ECI1 ECI2 ECM1 EDF1 EEA1 EEF1A1 EEF1B2 EEF1D EEF1G EEF2 EEPD1 EFEMP1 EFHD1 EFHD2 EGFR EHD1 EHD2 EHD4 EHHADH EIF1 EIF1AX EIF2B3 EIF2S1 EIF3C EIF3E EIF3F EIF3G EIF3I EIF3J EIF3L EIF4A1 EIF4A3 EIF4G1 EIF4G2 EIF4H EIF5 EIF5A ELAVL1 ELOB ELOC ELP1 EMC1 EMC3 EMD EMILIN1 EMILIN2 EML2 ENO1 ENO3 ENPP1 ENTPD1 EPB41 EPB41L2 EPB42 EPHX1 EPHX2 EPN1 EPRS1 EPS15L1 ERAP1 ERLIN1 ERLIN2 ERO1A ERP29 ERP44 ESAM ESD ESYT1 ESYT2 ETF1 ETFA ETFB ETFDH ETHE1 EWSR1 EZR F11R F13A1 F13B F2 F5 F9 FABP4 FABP5 FAH FAM114A1 FAM120A FAM47E FASN FAU FBLIM1 FBLN1 FBLN2 FBLN5 FBN1 FBP1 FBXO7 FCGR2C FCGRT FDFT1 FDPS FERMT2 FERMT3 FETUB FGA FGB FGG FGL2 FH FHL1 FHL2 FIS1 FKBP10 FKBP1A FKBP2 FKBP3 FKBP4 FKBP5 FKBP8 FKBP9 FLG2 FLNA FLNB FLNC FLOT1 FLOT2 FMOD FN1 FN3KRP FSCN1 FTH1 FTL FUBP1 FUNDC2 FUS G6PD GALK1 GALK2 GALM GANAB GAPDH GART GATD3 GBA1 GBE1 GC GCAT GCLC GCLM GCSH GDA GDI1 GDI2 GET3 GFPT1 GFUS GJC3 GLIPR2 GLO1 GLOD4 GLRX GLRX3 GLRX5 GLS GLUD1 GLUL GLYAT GMFB GMPPB GMPR2 GNA11 GNAI1 GNAI2 GNAI3 GNAQ GNAS GNB1 GNB2 GNG12 GNPDA2 GOLM2 GOT1 GOT2 GP9 GPAM GPC1 GPD1 GPD1L GPD2 GPI GPLD1 GPS1 GPT2 GPX1 GPX3 GPX4 GPX7 GPX8 GRB2 GRHPR GSN GSPT1 GSR GSS GSTA4 GSTM1 GSTM2 GSTM3 GSTM4 GSTO1 GSTP1 GSTT1 GUSB GYG1 H1-0 H1-10 H1-2 H2AC20 H2AZ1 H3-3A HADH HADHA HADHB HAPLN3 HBB HBQ1 HDGF HDGFL3 HDHD2 HDLBP HEBP1 HEXB HIBADH HINT1 HK1 HK2 HK3 HM13 HMGB1 HMGB2 HMGB3 HMGN1 HMGN2 HMOX2 HNMT HNRNPA0 HNRNPA1 HNRNPA2B1 HNRNPA3 HNRNPC HNRNPD HNRNPDL HNRNPF HNRNPH1 HNRNPH3 HNRNPK HNRNPL HNRNPM HNRNPU HNRNPUL2 HP HP1BP3 HPRT1 HPX HRG HSBP1 HSD17B10 HSD17B4 HSD17B7 HSDL2 HSP90AA1 HSP90AB1 HSP90B1 HSPA12A HSPA12B HSPA1B HSPA2 HSPA4 HSPA5 HSPA8 HSPA9 HSPB1 HSPB6 HSPD1 HSPE1 HSPG2 HYOU1 IARS1 IARS2 ICAM1 ICAM2 IDH1 IDH2 IDH3A IDH3B IDO1 IFIT5 IGFALS IGFBP5 IGFBP7 IGLL1 IK IKBIP ILF2 ILF3 ILK IMMT IMPA1 IMPDH2 INF2 INPP1 INPP5K IPO5 IPO7 IQGAP1 IQGAP2 ISLR ISOC1 IST1 ITGA1 ITGA2B ITGA6 ITGA7 ITGAV ITGB1 ITGB2 ITGB3 ITGB4 ITIH1 ITIH2 ITIH3 ITIH4 ITIH5 ITPA IVD JAGN1 JCHAIN JUP KANK2 KARS1 KCTD12 KDELR1 KERA KGD4 KHSRP KIF5B KLC1 KNG1 KPNA1 KPNA4 KPNB1 KRAS KRT1 KRT10 KRT14 KRT15 KRT16 KRT17 KRT19 KRT2 KRT3 KRT5 KRT6A KRT75 KRT76 KRT78 KRT8 KTN1 KYAT3 LAMA3 LAMA4 LAMA5 LAMB1 LAMB2 LAMC1 LAMP1 LAMTOR2 LANCL1 LANCL2 LAP3 LASP1 LBP LCAT LCN2 LCP1 LDB3 LDHA LDHB LEMD2 LETM1 LGALS1 LGALS3 LGALS3BP LGALS7B LGALS9 LGALSL LGMN LIMS2 LIPE LMAN1 LMAN2 LMCD1 LMF2 LMNA LMNB1 LMNB2 LMOD1 LNPEP LONP1 LPL LPP LRG1 LRP1 LRPAP1 LRPPRC LRRC17 LRRC40 LRRC59 LRRN4CL LSM2 LSS LTA4H LTBP2 LTF LUC7L LUM LXN LYVE1 M6PR MACROH2A1 MAGOHB MAL2 MAMDC2 MANBAL MANF MAOA MAOB MAP1B MAP2K1 MAP4 MAPK1 MAPRE1 MARCKS MARCKSL1 MASP2 MAT2B MATR3 MBP MCAM MCAT MCCC1 MCCC2 MDH1 MDH2 ME1 ME2 MECP2 MESD MFAP2 MFAP5 MFGE8 MGAM MGLL MGST1 MGST3 MID1IP1 MIEN1 MIF MIX23 MLEC MMP2 MMRN2 MMUT MPDU1 MPIG6B MPO MPP1 MPST MPZ MRAS MRC1 MRC2 MSN MSRA MTAP MTCH2 MTDH MTHFD1 MTPN MUSTN1 MVP MYADM MYH10 MYH11 MYH14 MYH9 MYL12B MYL4 MYL6 MYL9 MYLK MYO1B MYO1C MYOF NACA NAGA NAGK NAMPT NANS NAP1L1 NAP1L4 NAPA NAPG NAPRT NARS1 NAXD NAXE NCEH1 NCKAP1 NCLN NDRG1 NDRG2 NDUFA10 NDUFA13 NDUFA5 NDUFA9 NDUFB11 NDUFB4 NDUFB7 NDUFB8 NDUFC2 NDUFS1 NDUFS2 NDUFS3 NDUFS5 NDUFS6 NDUFS7 NDUFS8 NDUFV1 NDUFV2 NDUFV3 NECAP1 NECAP2 NEFH NEFL NEFM NES NFIA NHLRC2 NIBAN1 NIBAN2 NID1 NID2 NIPSNAP1 NIPSNAP3A NME1 NME2 NME3 NMRAL1 NMT1 NNT NOMO1 NONO NPC2 NPEPPS NPM1 NPR1 NQO1 NRP1 NSF NSFL1C NT5E NUCB2 NUCLEOLIN NUDC NUDT2 NUDT3 NUDT5 NUDT9 NUMA1 NUP205 NUTF2 OARD1 OAT OGDH OGN OLA1 OLFML1 OLFML3 OPTN ORM1 OSBP OSTF1 OXCT1 OXSR1 P4HA2 P4HB PA2G4 PABPC1 PACSIN2 PAFAH1B1 PAFAH1B2 PAFAH1B3 PAICS PAK2 PALLD PALM PALM2AKAP2 PARK7 PARP1 PARVA PARVB PBDC1 PBXIP1 PC PCBP1 PCBP2 PCCA PCCB PCK2 PCMT1 PCOLCE PCTP PCYOX1 PDAP1 PDCD10 PDCD5 PDCD6IP PDHA1 PDHB PDIA3 PDIA4 PDIA5 PDIA6 PDLIM1 PDLIM2 PDLIM3 PDLIM5 PDLIM7 PDXK PDXP PEA15 PEBP1 PECAM1 PEPD PEX19 PF4 PFAS PFDN2 PFDN6 PFKL PFKP PFN1 PFN2 PGAM1 PGAM5 PGD PGK1 PGLS PGLYRP1 PGLYRP2 PGM1 PGM2 PGM3 PGM5 PGP PGRMC1 PGRMC2 PHB1 PHB2 PHGDH PHYH PI16 PIAS4 PICALM PIGR PIP4K2A PITPNA PITPNB PKLR PKM PKP1 PLAA PLCD1 PLEC PLEK PLG PLIN1 PLIN2 PLIN3 PLIN4 PLOD1 PLPBP PLS3 PLTP PLVAP PMM2 PMP2 PNP PNPO PODN PON1 PON2 PON3 POSTN PPA1 PPA2 PPBP PPIA PPIB PPID PPL PPM1A PPM1F PPME1 PPP1CA PPP1R12A PPP1R14A PPP1R1B PPP1R2 PPP1R7 PPP2CA PPP2R1A PPP2R2A PPP2R5A PPP3CA PPT1 PRAF2 PRDX1 PRDX2 PRDX3 PRDX4 PRDX5 PRDX6 PRELP PREP PRG3 PRG4 PRKACA PRKAR1A PRKAR2A PRKAR2B PRKCSH PROCR PROS1 PRPF19 PRPH PRPS1 PRRC1 PRTN3 PRX PRXL2A PRXL2B PSAP PSMA1 PSMA2 PSMA3 PSMA4 PSMA5 PSMA6 PSMA7 PSMB1 PSMB2 PSMB3 PSMB4 PSMB5 PSMB6 PSMB7 PSMB9 PSMC1 PSMC2 PSMC3 PSMC4 PSMC5 PSMC6 PSMD1 PSMD10 PSMD11 PSMD12 PSMD13 PSMD14 PSMD2 PSMD3 PSMD5 PSMD6 PSMD7 PSMD8 PSMD9 PSME1 PSME2 PSMF1 PSPH PTBP1 PTER PTGES3 PTGR1 PTGR2 PTK2 PTMA PTMS PTP4A2 PTPA PTPN11 PTPRC PURA PXN PYCR3 PYGB PYGL QDPR QPRT QSOX1 RAB10 RAB11B RAB12 RAB14 RAB18 RAB1A RAB1B RAB21 RAB27B RAB2A RAB35 RAB3B RAB5B RAB5C RAB6A RAB7A RAB8A RAB8B RAC1 RACK1 RAD23A RAD23B RALA RALB RAN RANBP1 RANBP3 RAP1A RAP1B RAP1GDS1 RARS1 RASA4 RBM12 RBM14 RBMS1 RBMX RBP1 RCN1 RCN2 RCN3 RDX REEP5 RER1 RHAG RHEB RHOA RHOB RHOG RIDA RNASE4 RNASE6 RNF123 RNH1 RNPS1 ROCK1 ROCK2 RPIA RPL10 RPL10A RPL11 RPL12 RPL13 RPL14 RPL15 RPL18 RPL18A RPL19 RPL21 RPL22 RPL23 RPL23A RPL24 RPL26 RPL27 RPL27A RPL28 RPL3 RPL30 RPL31 RPL35 RPL36 RPL37A RPL38 RPL4 RPL5 RPL6 RPL7 RPL7A RPL8 RPL9 RPLP0 RPLP2 RPN1 RPN2 RPS10 RPS11 RPS12 RPS13 RPS14 RPS15 RPS15A RPS16 RPS17 RPS18 RPS19 RPS2 RPS20 RPS23 RPS24 RPS25 RPS27 RPS27L RPS3 RPS3A RPS4X RPS5 RPS6 RPS7 RPS8 RPS9 RPSA RRAS RRAS2 RRBP1 RSU1 RTCB RTN3 RTN4 RUVBL1 RUVBL2 S100A10 S100A11 S100A12 S100A14 S100A16 S100A4 S100A7 S100A8 S100A9 S100B S100G SAA1 SAA4 SACM1L SAFB SAMD7 SAMHD1 SAMM50 SAR1A SBDS SBSN SCAMP3 SCARA5 SCARB2 SCD SCIN SCN2A SCP2 SCRN1 SDHA SDHB SDHC SEC11A SEC13 SEC22B SEC23A SEC24C SELENBP1 SELENOP SERBP1 SERPINA1 SERPINA10 SERPINA3 SERPINA5 SERPINA7 SERPINB1 SERPINB6 SERPINB8 SERPINC1 SERPIND1 SERPINF1 SERPINF2 SERPING1 SERPINH1 SET SETD7 SF3A1 SF3A3 SFPQ SFRP1 SFRP2 SFXN3 SGTA SH3BGRL SH3BGRL3 SH3GL1 SH3GLB2 SHBG SHMT1 SIRT2 SKIC8 SKP1 SLC12A7 SLC16A1 SLC16A7 SLC25A1 SLC25A11 SLC25A12 SLC25A20 SLC25A24 SLC25A3 SLC25A4 SLC25A6 SLC29A1 SLC2A1 SLC2A3 SLC66A3 SLK SMOC1 SMTN SNAP23 SNCG SND1 SNRPD1 SNRPD2 SNRPD3 SNRPE SNTB2 SNX1 SNX12 SNX18 SNX2 SNX3 SNX5 SNX6 SNX9 SOD1 SOD2 SORBS1 SORBS2 SORBS3 SORD SPARC SPCS2 SPCS3 SPON1 SPR SPTA1 SPTAN1 SPTB SPTBN1 SPTLC1 SQOR SRI SRP68 SRP72 SRPRB SRPX SRRM1 SRSF1 SRSF10 SRSF4 SRSF7 SSB SSR1 SSR4 ST13 STAM STAT3 STAT4 STAT5B STAT6 STIP1 STMN1 STOM STOML2 STRAP STT3A STT3B STX12 STX7 STXBP2 STXBP3 SUB1 SUCLA2 SUCLG1 SUCLG2 SULT1A1 SUMF2 SUMO1 SUMO2 SUN2 SURF1 SVIL SWAP70 SYNCRIP SYNE3 SYNJ2BP SYNM SYNPO2 SYPL1 TAGLN TAGLN2 TALDO1 TAP1 TAP2 TAPBP TARS1 TATDN1 TAX1BP3 TBCA TBCB TCP1 TECR TES TF TGFB1I1 TGFBI TGM2 THBD THBS1 THRSP THY1 THYN1 TIMM13 TIMM23 TIMM8A TIMP2 TINAGL1 TJP1 TKT TLN1 TLN2 TMBIM1 TMED10 TMED2 TMED7 TMED9 TMEM109 TMEM120A TMEM14C TMEM167A TMEM43 TMOD1 TMOD3 TMPO TMX4 TNC TNPO1 TNS1 TNS3 TNXB TOLLIP TOMM70 TOP2B TOR1AIP1 TP53I11 TPD52 TPD52L2 TPI1 TPM1 TPM2 TPM3 TPMT TPPP TPPP3 TPR TPSAB1 TPT1 TRA2B TRADD TRAP1 TRARG1 TREML1 TRIM28 TRIP10 TSC22D1 TSN TSPAN15 TST TTC38 TTLL12 TTR TUBA4A TUBB TUBB1 TUBB2B TUBB3 TUBB4B TUBB6 TUFM TWF2 TXN TXNDC12 TXNDC17 TXNDC5 TXNL1 TXNRD1 TXNRD2 U2AF2 UBA1 UBA7 UBAP2L UBB UBE2K UBE2L3 UBE2N UBE2V2 UBQLN1 UBXN4 UCHL1 UCHL3 UGDH UGGT1 UGP2 UMPS UQCRB UQCRC1 UQCRC2 USO1 USP14 USP15 USP35 USP5 USP9X UTRN VAMP3 VAPA VAPB VARS1 VASP VAT1 VCAN VCL VCP VDAC1 VDAC2 VDAC3 VIM VKORC1 VKORC1L1 VNN1 VPS25 VPS26A VPS26B VPS29 VPS35 VPS4B VTN VWF WARS1 WDR1 WFS1 XDH XPNPEP1 YARS1 YBX1 YBX3 YKT6 YWHAB YWHAE YWHAG YWHAH YWHAQ YWHAZ ZFAND2B ZFYVE21 ZYX
